Paper: PMC4648491
Source: Rummagene, which extracts columns of genes from supplementary tables. Genes are given as human symbols even where the study used another organism, and not in the table's order.

Column: pone.0143343.s006.xlsx-Sheet1-Mapped_gene
Caption: cancer. Of these 1220 cancer-associated SNPs, 195 SNPs overlapped the TCGA recurrent SCNA loci (**S4 Table**)  Cancer-associated NHGRI GWAS SNPs overlapping the TCGA recurrent SCNA loci.(XLSX)  Click here for additional data file
Genes (57): ABO AFM ARMC2 ATM BPTF CCND1 CDC42BPB CDKAL1 CDKN2A CEBPE CHMP4C CLPTM1L CNTN4 DAB2 DDX1 DMRT1 DPP6 EBF1 EGFR EHBP1 ERBB4 FARP2 FGF10 FMN1 FOXP4 GRHL1 HACE1 HAPLN1 HCN1 HERC2 JAK2 KIAA0825 LIN28B LINGO2 LRRC31 MCF2L MDM4 MTAP MXI1 MYNN NXN PAG1 PAX9 PDE4D PRKAA1 PRKN RAD51B SHROOM2 SSBP2 SYT6 TACC3 TAFA5 TASOR2 TERT TRIM8 VPS53 WNK1

Column: pone.0143343.s003.xlsx-Sheet1-Gene
Caption: risk allele proportions above or below the upper/lower thresholds were defined as having AI (**S1 Table**)  Risk allele proportion measurements in constitutional DNA from SNP heterozygotes.(XLSX)  Click here for additional data file
Genes (6): ARID5B CDKN2A CEBPE GATA3 IKZF1 PIP4K2A

Column: pone.0143343.s004.xlsx-Sheet1-Peak_Name
Caption: SCNA ‘peak’ region and/or if they overlapped gene(s) listed in the peak region [29] (**S2**)  Recurrent somatic amplification loci in TCGA and information on overlapping cancer-associated GWAS SNPs.(XLSX)  Click here for additional data file
Genes (45): AKT1 BCL2L1 BDH1 BPTF BRD4 CBX8 CCND1 CCNE1 CDK4 CDK6 COX18 E2F3 EGFR EHF ERBB2 FGFR3 G6PD IGF1R INTS4 KAT6A KAT6B KDM2A KDM5A KRAS MCL1 MDM2 MDM4 MYC MYCL NEDD9 NFE2L2 NKX2-1 NSD1 NSD3 PAF1 PARP10 PAX8 PDGFRA PHF12 PHF3 SOX17 SOX2 TERT TUBD1 ZNF217
